Source: Rummagene, which extracts columns of genes from supplementary tables. Genes are given as human symbols even where the study used another organism, and not in the table's order.

Genes (5): HGF, COL3A1, VEGFA, EGF, COL1A1
Column: main.nxml-Table_1-Gene

Paper: PMC11638630
